Paper: PMC12454069
Source: Rummagene, which extracts columns of genes from supplementary tables. Genes are given as human symbols even where the study used another organism, and not in the table's order.

Column: Table1.xls-OS-OE-HNRNPF_vs_NC_Up_DEG-Symbol
Genes (108): KIAA1549L SP140 RELN MGAT4C ZNF677 GARIN1A ZFP69 ZNF763 PLXDC2 GJA1 OR2AG2 FOXF2 PREX2 NUPR1 RSPO3 MMP1 PTK7 NPPB SLC7A14 SUSD5 EMID1 TDRD10 ZBTB7C SLC19A3 ADAMTS2 ZNF501 CDH4 IGSF10 BEX4 TSPAN2 DRC11 MAJIN PXDNL NPY1R MMP7 GNG2 FGF1 CCND2 SOHLH2 VWA1 SUN3 SERTM2 CIB2 PLXNA2 HESX1 TLE2 ANKRD31 LIN28A PITX1 EFHB RAB42 ELFN1 KCNJ15 PDCD1LG2 EDNRA NHLRC1 DPP10 S100A9 CSMD3 TNFSF15 DPF3 NPY5R IL21R GALNT12 GABRB3 ANXA8 CMBL FOXQ1 RNF128 FOXL1 ABCB1 STX1B APOE BBOF1 GDF6 UNC5A GABBR2 SLC34A2 NFATC2 PEX11G C6orf52 NKAIN4 PSG8 PPP1R1A FOXC2 NEURL1 NPW MMP17 SLIT3 WDR86 CRIP1 TAL1 RASGRF2 MARCHF1 AK7 CLEC4E MN1 MARCO MRTFB DDX25 MGAT3 EDN1 IL31RA RUNX3 TMEM187 ZNF182 FGFBP1 MMP19

Column: Table1.xls-OS-OE-HNRNPF_vs_NC_Down_DEG-Symbol
Genes (99): PCDHB3 DRC3 OSR2 ST6GALNAC5 POPDC3 CENPV HSPA1B PPL PTAFR ESAM GRIK2 SHOC1 PCDHB13 SLC30A2 ENG USP9Y THBS2 PCDHGC5 HSPA6 ULK2 FBLIM1 MYH3 GABRR2 CHD5 COL11A1 TINCR NKX2-2 NR1D1 NLGN4Y RHBDL2 FAM124A SPATA22 DKK1 RIPPLY3 RCN3 GPER1 CACNA1A UTY ODAD2 RYR2 RHBDL1 PCDHGB6 KCNAB2 CNKSR1 EIF1AY ZNF804A NDNF PPFIBP2 ADAMTS16 FAM162B H2BC8 TNXB FGF17 KCNG1 XK DEPP1 B3GAT1 KLK1 TBC1D30 AVPR2 FMN2 RAPGEFL1 HSPA1A ADGRB1 NFIA LEF1 PCDH9 PARVA GABRE PCDH10 ADGRL2 DDX3Y ZFY AKR7A3 CLIC2 RPS4Y1 DCHS1 PANX2 EPHA3 C1QL1 PCDHGB5 MUC3A PCDH17 DCAF12L2 NPIPB11 CARD14 PLSCR4 FMOD GIMAP2 DSC3 MPZL3 DUSP4 MAP6 PPP2R2C CHSY3 ADRB1 KDM5D ERG SLITRK3

Column: Table3.xlsx-OE_HNRNPF_vs_NC_Up_DEG-Symbol
Genes (408): RND2 IL21R IL31RA TMEM271 ZC3HAV1L ELMO3 EPPK1 MBL2 CDH3 IER5L TMEM151A MRGPRF PHETA2 PCLO ADAMTSL4 FSCN2 ALDH1A3 NHLRC1 CLDN23 RBM20 SYNGR1 CYP26B1 CD14 SPINK5 PAPLN NPTX1 SH3TC2 APOE LMNTD2 HRCT1 DPYSL4 AK8 PDZD2 TAL1 CHRM5 ANGPTL2 DENND2A DTX1 GABRB3 TUBB3 RNF150 NPPB TSPAN8 GARIN1A H3C1 PTPRR DPYS NFIA CELSR3 RAB3C UNC13A NEK10 USP19 GLT8D1 TNFSF14 TCF21 PHF11 ZNF704 APOL3 TAMALIN DNHD1 MECOM MME PGAP4 KCNK12 NRG3 ADAMTS15 ASGR1 LY6G5C GALNT3 PITX1 C14orf132 DPP10 NMNAT2 SLC37A2 DRC11 BIRC7 LIPC RDH12 RELN APOL1 SERPINF2 AKR1C1 PAOX S100A2 LRRN4CL EPHA7 KLHL22 ZNF852 CSMD3 LAMA1 ACTR3B MARCHF1 PPM1L TOX2 FNDC11 ZNF844 CYP11A1 IQCN GPR27 HSPA1B TRANK1 CARD16 TMC4 FOXQ1 HCAR1 CLSTN2 CHSY3 PREX2 FAM167A APBB3 ZNF454 EFNB3 CCR3 STX1B PSD ALDOC ZNF563 MYL9 AKR1C3 ARL10 LY6K FGF14 ERBB3 CITED4 MAJIN GFPT2 TRPC3 CHRD DTX4 APOC1 KIF26B VGF NES DDX25 ZNF182 PTK7 MST1 FGFR1 CASP1 SLC7A10 LRRC20 TLE2 SLC27A3 C6orf52 IKBKE IGFBP4 ZBTB8B NID2 GDF6 SLC6A20 SEPTIN8 ALOX5AP PXDNL CD22 PLIN4 CEMIP2 FGB PDCD1LG2 CRISPLD1 H2AC12 H2AC4 MXD4 LMF1 PSCA PRSS22 ATF7IP2 PLXNA2 PDGFB FOXC2 HOGA1 MAPKAPK3 ENOX1 F5 MGAT4C TINAGL1 LIN28A MRTFB TCIRG1 ZNF488 DIPK1B CYP2B6 B3GNT3 ZIK1 PIK3IP1 VSTM1 BMF SERTM2 MDK ARHGEF37 PTPRB LIMCH1 SECTM1 COL17A1 RUNX3 THBS4 PPP1R1A NEURL1 GNAL KRT8 ZNF665 COL15A1 NPFFR1 RTP4 ANKS4B SHC3 SFRP2 DUSP15 GRID1 VASH1 ANXA8 ST8SIA6 CHST6 PADI3 CMBL SHF CRELD1 EHF BEX4 DOK3 KBTBD11 ATG9B FGFBP1 HSPA8 ZBTB45 C1orf21 VWF ZNF433 SYN1 MMP17 SLC22A3 ANXA8L1 RARRES1 GPR37 SULT1C4 CNTN6 FOXL1 FAM50B GPRIN3 NKAIN4 SAP25 EBF3 FPR1 SLC9A2 DPF3 SOX6 CCND2 SLC19A3 KIAA1549L ZNF677 PRKCB SUSD5 KCNK6 WNT5A KIF12 FSTL5 CELSR1 DAAM2 DSP H3C12 SKP2 COL5A1 COL9A2 CACNB2 GPR173 SPTBN5 SEMA4A H4C2 ZNF572 GABBR2 ADAM19 VWA5A CPA4 NREP CDH4 GAL3ST1 NPFFR2 KCNJ15 WDR86 PHYH CYP1A1 ZNF541 PKIB ARPIN CLEC2B BMX SPON2 MGAT3 PLXDC2 WDR6 ITGB1BP2 PALM3 DNAH11 TMEM187 ANOS1 AEBP1 COL7A1 MMP11 C7orf57 TP63 BBOF1 CDH17 IGDCC3 CASP4 CRISPLD2 ZFP69 EML1 EGR1 H2AC16 PTGDS KIAA1755 STMN3 TTC12 CACNA2D3 DOCK3 LARGE1 CSTA FGF1 CFAP251 SLPI TLR4 CLDN2 CFAP20DC ARHGDIB NPW TST SLC2A5 NPC1L1 GALNT16 CISH RAB25 SHE CSPG5 SPTLC3 SP140 MUC1 PHETA1 ENDOD1 PHF7 ADGRA2 HAND2 HEMK1 SPOCK2 PCDHB2 RENBP SLC26A2 MN1 PSG8 TERT ARMH1 ANKRD2 PDGFRB HSPA2 LAMA5 HSPB2 H1-4 OLR1 SORCS2 IDH2 MPV17L MIP LMOD1 H1-5 HSPA1A GYG2 CLEC4E PEX11G LTBP1 TRIM71 SMOC1 SYT8 TDRD10 OSCAR TAGLN TRHDE LRRC32 CIB2 ELFN1 TRO TNFSF15 CSDC2 CATSPER3 PRR16 CHST2 PDLIM7 SLC51B MYD88 TTLL11 CITED1 HSPB6 TGM2 IMPA2 ARL14 VWA1 SRGN SLIT3 FZD8 ACSM5 H3C3 HR SUN3 LRG1 KCNC2 GXYLT2 NEURL2 RNF175 HCLS1 SYNM

Column: Table3.xlsx-OE_HNRNPF_vs_NC_Down_DEG-Symbol
Genes (246): SLC27A2 PARVA JAG1 CYP4F11 NGF TMEM52B LCN10 NOTUM FBXO32 WFIKKN2 PLOD2 IFI44 USP9Y PTX3 RBP7 THUMPD2 ADPRM EPB41L3 RHOU RPS4Y1 FGF2 BGN KRTAP2-3 NELL2 SEPSECS HS3ST1 CD209 RERG CSF3 GADD45G CCL20 TMPRSS2 IL36G FXYD6-FXYD2 BIRC3 CPS1 NBPF4 HOXA11 FAM162B CYP1A2 ICAM2 C1QL1 WNT10B PER2 CCDC187 PKIA TRPV3 SERPINB7 LINGO2 GDF15 GATA2 LCTL RND1 DDIT4L CSF1R IL6 CD274 PER3 NLGN1 TTYH2 CES3 PAX9 SUSD4 DCAF12L2 THBS2 FAM110C MAP10 BTG4 RGS16 RGS4 ESAM NRP2 TNF IFIT2 ZDHHC15 LIX1 ZFY RETREG1 NAGS TLR1 B3GAT1 COL8A2 CHRNB2 SYTL1 SEPTIN3 FLRT1 TFPI2 SHISA3 ADGRB3 GOLT1A PIM2 DEFB4A SLC38A5 SEPTIN4 CPXM1 IKZF3 NAP1L5 RFESD ABCC9 GPR183 FXYD6 RASSF6 CCBE1 HNRNPH3 JCHAIN AOC3 KCNH4 TSPAN19 CSRNP3 ABI3BP TNFRSF8 PSG1 CAMK1D BAMBI PDE7B RPRM CDC42EP3 ANKFN1 NEFL CDKN2AIP WNT9A DOK6 C10orf67 NFATC1 GIPC3 CAPN14 TCF7L1 PLD6 BCL2A1 CA9 CNGB1 EIF1AY PRDM13 CCL2 NOCT NPAS1 ADAMTS1 IL12A GALNT18 HSH2D SDR42E1 UTY RNF41 MAP3K5 NRG1 CD33 TM6SF1 PDIK1L RNF43 USP18 RSAD2 RIMS1 EMILIN2 GRIK5 FSD1L LAYN SLITRK3 MAL IGFBP5 KCNAB2 CA12 KIAA0040 CSF1 NPPC RHBDL2 SELL ELL2 MPZL3 CFB MAPT KCNJ3 CXCL8 CXCL3 C3AR1 PTPN22 XK CXCL2 PPP2R2C C3orf80 GOLGA6L10 IFIT1 PDE11A EPHA2 RASGEF1B GPR68 ACTRT3 CNKSR1 ADAMTS10 EPHA4 SLC16A4 EREG ARHGEF6 ICOSLG ABCA12 SMAD9 POPDC3 FKBP1B SLC22A17 ADD2 ROBO4 MOB3B HHLA2 IL10RA NKX2-2 ST6GALNAC5 PRDM1 KCNG1 FAM241A PLA2G4A RASGRP1 ADAMTS5 SEC14L1 ULBP1 RBM11 RNF182 CCL5 GALNTL6 TFAP2C KDM5D NXPH2 SLC35D3 TNFRSF11A CRYBG1 DDX3Y WNT7B SOX11 PILRA NR1D1 OASL COL24A1 KLK1 CYP2S1 TNFAIP6 CCN3 LCK NLGN4Y WNT4 RNF144B C1QTNF1 KLRG2 ERN1 KCNJ11 SIM1 IL1A FAM184B LRRC49

Column: Table6.xls-Up_GO_annotation_F-Gene
Genes (376): MECOM PTGDS ENDOD1 DPF3 ELMO3 CCR3 SPOCK2 SPON2 CHST6 HSPA1B DPYSL4 DPYS CLSTN2 CSDC2 MDK SLC9A2 VSTM1 LRRC20 COL17A1 PRSS22 GDF6 LY6G5C ZNF563 CHST2 UNC13A GPR37 ZNF852 ERBB3 SEPTIN8 PTPRB ALDH1A3 MST1 ARL10 ADAMTSL4 TRPC3 MN1 PTK7 SHC3 BIRC7 PRKCB STMN3 CRISPLD1 CATSPER3 ALOX5AP S100A2 GLT8D1 PSCA LIN28A RNF175 RAB25 ITGB1BP2 FAM167A GRID1 PCDHB2 CMBL ALDOC CYP1A1 LRG1 ASGR1 ANOS1 H2AC12 TMEM151A ST8SIA6 VGF APOE TLR4 KLHL22 NHLRC1 SOX6 HSPB6 DUSP15 RTP4 SLC37A2 MARCHF1 LAMA5 PKIB C6orf52 TST ACTR3B FGB BMF NPFFR2 PHYH MXD4 SPINK5 PAOX PALM3 ACSM5 LTBP1 MBL2 EBF3 CIB2 ELFN1 FGFR1 SECTM1 KCNJ15 RDH12 IGFBP4 WNT5A MAJIN CITED1 TCIRG1 SPTLC3 CLDN23 APOC1 PLXDC2 GNAL EPHA7 KIF26B PSG8 USP19 SPTBN5 PADI3 FAM50B WDR6 SLPI SP140 SLC27A3 TMEM187 NPPB ZNF704 DPP10 GYG2 FNDC11 TINAGL1 HSPA2 CHRD NRG3 MYD88 TAL1 SULT1C4 KCNC2 DIPK1B SEMA4A PHF7 LARGE1 SYNM C1orf21 FSCN2 CHSY3 NEK10 NREP ZNF844 DNHD1 ZBTB8B FGF1 CDH3 DDX25 TERT PLXNA2 AKR1C1 CRISPLD2 GALNT3 IKBKE DNAH11 PAPLN COL15A1 MIP NMNAT2 B3GNT3 CACNB2 SLC6A20 ARPIN PSD HCAR1 IQCN RELN RND2 KRT8 MPV17L F5 TMC4 APOL1 FOXQ1 STX1B SHF COL7A1 CACNA2D3 VWA5A MAPKAPK3 TUBB3 NFIA TTLL11 ZNF665 MMP11 ZNF433 CHRM5 GALNT16 SLC2A5 SKP2 ANKRD2 TRHDE RNF150 FOXC2 MRGPRF TDRD10 FPR1 CYP11A1 TAGLN PHETA1 SLC19A3 SLC22A3 SFRP2 CEMIP2 SYNGR1 ZNF182 ZNF454 ZBTB45 DENND2A CELSR3 IL21R PTPRR SLC51B CYP26B1 H1-4 FZD8 GFPT2 PITX1 DSP NKAIN4 AK8 GPR27 PREX2 TP63 CISH SMOC1 CD22 TCF21 PEX11G GPR173 VWF NES NPTX1 COL9A2 TLE2 LRRC32 HAND2 TNFSF14 LIMCH1 NPC1L1 LMNTD2 EPPK1 ARHGDIB TRIM71 KIF12 GAL3ST1 SLIT3 KCNK6 ADGRA2 NEURL1 ARL14 ANXA8L1 ZNF541 FGF14 SLC7A10 PPM1L TAMALIN PPP1R1A COL5A1 DAAM2 HSPA8 ANGPTL2 ARHGEF37 CSPG5 CARD16 MME NEURL2 OLR1 HOGA1 CCND2 ADAM19 PDGFRB GABBR2 NPW SRGN THBS4 DOK3 HSPA1A SUSD5 OSCAR CDH17 SORCS2 LAMA1 CNTN6 ATF7IP2 TGM2 PHF11 VASH1 DTX1 SUN3 EGR1 DOCK3 APBB3 ZNF488 BMX NPFFR1 PHETA2 TRO PGAP4 H2AC4 CRELD1 BEX4 CD14 MGAT3 IDH2 KCNK12 ATG9B IMPA2 PDCD1LG2 EML1 CASP4 EFNB3 FSTL5 NID2 PRR16 ADAMTS15 PIK3IP1 HEMK1 CASP1 APOL3 DRC11 SLC26A2 RENBP ZNF677 RARRES1 PCLO SHE PXDNL FOXL1 CITED4 CLDN2 CLEC2B H3C1 SYN1 VWA1 MUC1 LIPC MMP17 CELSR1 CLEC4E ZFP69 IL31RA TNFSF15 TOX2 ZNF572 CSTA FGFBP1 EHF HSPB2 GABRB3 ZIK1 PDGFB GXYLT2 H1-5 AEBP1 SYT8 TSPAN8 CPA4 RAB3C MGAT4C KIAA1755 ENOX1 ANKS4B ANXA8 AKR1C3 SERPINF2 HR CDH4 DTX4 PDLIM7 LMOD1 HCLS1 MYL9 RBM20 CYP2B6 RUNX3

Column: Table9.xls-Table_S9_HG-RAS_pSAR50_final-Symbol; Table9.xls-Table_S9-OS-RAS-pSAR50_final-Symbol
Genes (432): TRIM5 ZNF518A AGAP4 LSM14A CCDC88C WHAMM MARCHF8 USP31 PHACTR4 E2F3 SYT14 RECQL4 SREK1 RGL3 DNAAF3 LARP1B SLC37A1 AIRIM AP1G2 USP45 REC8 CPEB1 DENND2B TRAPPC2 CORO1B L3MBTL3 GARRE1 KIFC3 ZCCHC10 PI4KB ZNF90 ANKRD49 CARMIL2 DIPK1B ZNF276 MIB2 ZFAND4 USP37 MED24 TMEM219 CBX7 NOD1 MED15 B3GNT4 GEM FKBP7 JMJD1C NPHP1 TXNRD1 DNAL1 NR4A1 NFYA CTBP2 TMEM182 C21orf58 SETD5 ZNF75D RTN2 CBFA2T2 BCOR ZNF707 CTIF ATP13A3 TMEM181 PDE7A ZNF584 PLAC8 RHPN1 EDEM3 ADRA1B INO80E SFI1 IQSEC1 TM6SF2 SWT1 TSNARE1 CLCC1 RGS19 KIAA0586 GOLGA2 RNF34 PDGFA PRPF40B ARMC10 PPCS SLC68A1 SIPA1L3 SRR PLEKHA6 NBPF26 ANK2 DOCK5 ZNF264 ARMC6 YY1AP1 SLC16A12 ABCD4 ELAPOR1 ZNF778 TMEM198 GPD2 N4BP2 S1PR5 FBXO41 VPS29 NMRK1 PHTF1 P2RX5 ZNF473 RIF1 SETD9 ABCB9 SERTAD4 TCAIM CEP350 ARID2 ZNF114 HPS1 CLCN2 RBM4B TARS2 CC2D2A CDK18 KLHL8 ALPK1 ASIC1 MTMR14 ANGEL2 BAZ2A CUL9 UBA7 PYM1 FRMD8 MSANTD3-TMEFF1 PCBP4 NDRG2 ANKMY1 REV1 MARK2 RAPGEF2 SPINT1 DOCK6 PVRIG CACNB3 RELCH HIVEP2 ATP2C1 TNIK VGLL4 UBXN11 WASF3 CPEB2 SYBU TEPSIN NRBP2 SOX9 NBPF9 SLC37A4 HAUS7 NEDD1 CCDC122 NEIL2 NIPAL3 SCNN1D NXPE3 EIF3B SPIN3 ARSK RGS3 FMNL1 IQGAP3 PBRM1 FNIP2 KLHL42 ZNF618 AP3M2 MBD1 UBOX5 NFKBIL1 DNMT3B NTAQ1 XKR6 ANKRD13B S100A4 DICER1 ETFRF1 IL15 U2AF1L4 TMEM139 ZNF74 PIGV CALCOCO1 TTC32 TRIM41 CCSER2 PPHLN1 SETMAR TELO2 PLD1 PLEKHG2 FOXJ3 ME3 LRRC75B TRMT10A MICAL1 UGGT2 TBX18 CTNND1 MFSD12 PAQR7 CDAN1 HPS4 MTHFD2L PTGR2 RABGAP1 NFIX IKBKE CCDC57 LHX2 MYO1B R3HDM1 CCDC112 ZNF180 PTGES3L CEP68 THNSL2 FBXW8 TET3 MAGI3 EDRF1 LAMA3 ACSS2 FBXO6 RO60 SLC25A25 DTX3 GLS2 HERC3 SEC16A AUP1 PHF3 HEATR6 PRUNE1 ANKMY2 BBS1 SFXN2 ELL2 FBXL6 NUDT1 IFT122 MYNN TMUB2 ANKHD1-EIF4EBP3 KAT8 BRD1 MAPK9 SLC25A29 LRBA CHD8 FYRD1 MIA2 HTD2 MYCBP2 ARHGEF10L APOL2 ZNF468 CRB3 RARS2 PLXNB2 ZSCAN21 HSF2BP PIK3CD SCML2 EPB41L5 BTBD7 KAT2A SYMPK MCOLN3 DZIP1L INSR FAM193B FLAD1 ZNF620 ATRX BIRC6 LDLRAP1 PAPLN TIGD7 GZF1 ATRNL1 KCNJ15 ZSCAN32 OFD1 LRRC34 PHLDB1 HCFC1R1 H2BC5 PLCB4 THUMPD3 PCNX3 ZNF219 SPART ROGDI CDCA2 RPRD2 CASP8 TAF15 FRYL TOR1AIP2 TAF1 CIART PTPRS TBKBP1 SLC25A51 CREB3L4 PODXL MON1A OPLAH CYP26A1 TMEM107 PTBP2 NBPF8 RWDD2A ZBTB21 FNDC3A MYT1 PROSER3 ZNF880 RC3H1 TRPC1 RAD51D STXBP1 TLR2 SMG1 GPC2 CRTC3 PWWP2A NICN1 HECTD1 MAMDC4 ARHGDIB FNBP1 MAP3K3 MTCH1 SELENOO LMBR1L CEP83 ITGA6 ADARB1 RMP24 TCF20 IL17RB DYRK3 LIN7B ACSL5 ZFYVE19 ZNF318 DMPK LPAR2 SNX21 SMG6 GOLGA4 GBA2 ZFP64 ZSCAN30 BTN2A1 LOC102724594 USPL1 PPIP5K1 SLC35G2 PFKM SYCE2 KRT15 ZC3H13 KATNIP FBXL3 IRF5 RABGEF1 ABCB1 BAHCC1 IFIT2 MEN1 MROH1 LCOR GLE1 SAMD4B LRP8 SFXN5 PXYLP1 LIMS2 SYCP2 ARFRP1 AGAP1 ANKS6 ZMAT3 WDR90 H2AC6 CNTRL VDR ARID4B PGF METTL26 SRD5A1 ATG9A NUMB ENTREP3 ALDH3A2 MCIDAS MRPL55 IDNK ZKSCAN8 MAN2C1 OSBPL7 PQBP1 FNIP1 KLHL23 ZNF226 SLC2A8 FASTK FRS3 RNF38 ACHE LDAH MYO3A ZNF362 GMIP PHC2 USP8 SH3YL1 RP1 NBPF15 CAMK2D
